Paper: PMC13487194 (part 3 of 6)
Source: Rummagene, which extracts columns of genes from supplementary tables. Genes are given as human symbols even where the study used another organism, and not in the table's order.

Column: 41467_2026_75364_MOESM7_ESM.xlsx-T2Mhi-Unnamed_8
Genes (1551): SEC62, CYRIB, SUFU, UNC13D, GRK5, FER1L6, REL, HADHA, SWAP70, MCEMP1, USP45, TMEM132A, PTPA, TMEM154, UBOX5, RASSF4, BEND3, SLC25A5, TMEM266, IGSF9B, APBB2, LYSMD2, DHCR24, SPESP1, DGKZ, ARHGEF37, MAP2K6, TLK1, ARHGAP5, ARMCX5-GPRASP2, ZNF423, XPNPEP1, EPN2, PTRHD1, OS9, CDC20B, SYNPO, FAM162A, LACTB2, ARRB1, DOCK10, RECK, ZNF778, NEDD8-MDP1, NT5C1A, LYRM4, WDTC1, AGPAT4, UBL5, AAK1, CYB5R3, SOX12, TTC33, ABCA1, SYNE2, NIPA1, CILP2, PPARD, SPMIP7, PPP3CA, TNFSF8, SEC61B, VAT1, ALDH3B1, THAP7, CES4A, CROCC, HUS1, BORCS7, SLC25A30, VPS26C, SHISAL2A, CELSR2, IHO1, OPA1, CPOX, PRKCB, RNF138, SPACA9, HMGB1, SLC9A8, DIP2C, METAP2, IL10RB, KLHL6, EHHADH, ARHGAP26, LAPTM5, SGTA, HS3ST1, PCNX2, SAMD12, ADCY3, ZNF668, AAGAB, RNF139, ATP5F1D, LEKR1, TNKS2, MRPL11, ANXA4, CDK1, CBX7, ADSL, H3C2, TNS3, PFKM, SLC12A8, XCR1, SPMAP2L, ZNF587, SH2D5, LCOR, DTX1, IRF3, EOLA2, IRF2, DTHD1, ZNF736, TRIM58, SYK, DMXL2, C17orf100, SYT16, MYL12B, ZNF467, PHC3, WDFY1, COL16A1, NCR2, OR13A1, GAR1, KLRG2, SERHL2, MAPKBP1, MRO, DENND5A, MAP1S, PIP5K1B, DOK7, KDM6A, COX7B, DNM1, KIF3C, SETD5, NTNG2, THG1L, PCBP3, NCALD, ZFHX3, NFATC1, SCP2, KCTD19, CERS6, DENND2A, IMMP2L, STXBP1, ACOX3, UBA5, TNFRSF21, CAPN2, RNASEH2B, VASH2, YPEL5, ZC3H4, SKI, RESF1, B4GALT5, TNS4, AP3S1, MYO16, RHOH, CARD10, DYRK4, RFC1, DLG2, NSMF, PPIAL4F, SGSM2, CA12, ATP9B, ZNF691, LRATD2, IL5, NTMT1, NNT, LMX1B, PSEN2, CRABP2, ZFP64, GALNS, ABR, SLCO4A1, NIN, DNAH5, CCSAP, PLXNA2, TARS1, TTI2, ZNF638, INTS14, ROBO3, FAM107B, KIFC2, TANK, CCNY, TMEM184B, DAOA, MGP, PLCG2, UTS2B, MKNK2, COTL1, LETM1, LMNA, ACO2, SLCO3A1, EPC1, CAND2, DLGAP1, VPS53, TBC1D24, TLE3, RSRP1, RAB9B, P2RX7, SYBU, PPP1R16A, SLC7A6, ZNF862, UBE3D, ELL, ING5, RERE, CRY1, SMPD4, USP13, ARID5B, C1orf53, CRYGS, FGD2, CALCB, USP25, SLMAP, DNMT3B, TMEM198, CHFR, PGBD5, RXFP2, HLA-DOB, SDCCAG8, KCNH2, EML4, ADK, ZNF354A, GGA2, TTC8, SMG8, HMGN5, TNFRSF13B, RRAGD, ZBTB20, CLRN3, PRICKLE1, MYO6, ART3, ZNF529, NDUFAF1, EGFL7, PCGF5, LRRC74B, VAV3, TRIM40, MFHAS1, RCN1, MOB1A, DYNLRB2, ELAVL3, UNC79, SLC35F2, NARS2, ADAM17, NICN1, SLC15A4, H3C3, DYNC1I2, EZH1, FBXO30, SIN3B, RNF130, PLXNB2, MTF2, HSD3B7, CTNND1, CHST10, CCNYL1, COMMD1, ZNF346, XYLT1, ARHGDIB, DISC1, PHLDA2, ADAMTSL5, GCNT1, RARA, RUVBL1, ZNF507, KLF2, ZNF532, SYT17, MNDA, TSPOAP1, CALML6, ITPR1, CTTNBP2NL, ADAM19, GNAT2, MSI2, TRMT1, STAMBPL1, SLC35E2B, MXD3, TBC1D2B, ARID1B, CCR7, FBXO16, MORF4L1, CD82, CYB561A3, DNAJC16, MRGBP, LRCH1, RAP1GAP, RFX1, AOPEP, CALY, COX6A2, TLE1, IGSF22, GGNBP2, TM9SF2, WNT16, KIF21A, CREB5, RXRA, KDELR1, ABLIM1, ZNF710, CUL4A, PIK3CG, HS6ST1, MAML3, CSGALNACT2, FMN1, SRPK2, LYRM1, TULP4, SYCP2, COMMD10, HDAC4, VDAC2, TG, RTCB, GTF2IRD2B, PLEKHG1, NUP210, CR1, RGS6, CCDC62, TIMMDC1, SNX20, RBFOX3, BCL2A1, PLEKHH2, TBC1D5, NEK6, ZC3H12C, BLNK, RELCH, RASSF3, MAN1C1, NCF4, RFX3, SLC71A1, KCNQ1, CEP250, LILRA4, CYB5A, PLAC8, EGR3, PRR36, FGD3, MAGI3, EFCAB8, IL27, ADD2, RANBP6, CPNE5, EID2, PTP4A3, OBSL1, MELK, CPQ, USP30, TMEM71, NANOS1, IRGC, IVD, RPL31, PEPD, DGCR6L, AKR1E2, TNIP2, CDC42EP3, WNT9A, PAX5, GPC1, STEAP1B, TRPM1, TUBB, CHRNA1, ZNF573, NUDT3, CFAP263, CTSO, RPRD1A, DZIP3, LDHB, AHCYL2, ALCAM, RAD21L1, JTB, UBE2O, SERTAD2, KIF5C, SCAMP4, DUSP22, SMARCC2, ABCC1, IL2RB, ZNF786, MRTFA, DOK3, GIPC1, HCN4, ANK3, PRDM15, NUDT17, RUNX1, RETN, ZDHHC1, GATA3, PDLIM7, DAB2, PPP1R8, ZNF362, H2BC17, ANKH, SLC30A10, DYRK1A, COL9A2, SPATA21, RNF135, NDUFA12, FOXA3, NWD1, ZNF350, LDB3, TNFRSF1B, DAPP1, SIDT1, RAB11FIP4, NFKBID, IL22RA2, FAM81A, TH, TBL1XR1, LPIN1, ZNF804A, CC2D1A, ABCC4, MYCBP2, ZNF827, RBMS1, CDC37, CKAP4, MEAK7, CCDC18, ZNF230, PSIP1, ILRUN, IFNGR1, NIPAL2, POLN, RNF216, KANK1, EPHB3, AP3B1, DNM3, DAAM1, GPCPD1, ZNF678, VAV2, NEGR1, JSRP1, COXFA4L3, GOLGA3, SIGLEC14, BPHL, NLRC5, SYVN1, GALNT16, AZIN1, ZFYVE28, HTT, BFSP2, PIP4K2A, UTRN, RBPMS, CTF1, NLN, CCDC12, PRKRIP1, PFKL, GFRA2, ACACA, RNASEH2C, SLC25A26, PTMA, CXXC5, TARBP1, SYTL3, MIDEAS, NMD3, SPARC, B3GNT2, IFT27, RHBDD1, ZNF471, DOCK3, CRYM, ZNF354C, PRDM2, PNKD, CDH13, EPHA2, LRRK2, RHOBTB2, ATXN7, SORL1, GRPR, DNAJC15, PPA1, FAM234B, VIPR1, FBXO41, ATP6V0E1, FOXN3, ZBTB2, COQ6, ERLIN2, C12orf42, STX7, C1QTNF7, ADTRP, POLA2, DOCK8, RPS6KA1, CFL1, CPEB3, GAS7, ZNF71, IL12B, NEURL1, CFAP70, TOM1, ZBTB7C, CAST, NKAIN1, GMDS, OTULIN, JAK1, CMTM7, SLC23A2, SEC14L5, SMIM14, SPINK2, PRSS27, RABGGTA, TPK1, STPG1, AGRN, CXCR5, CERCAM, NCOA7, JMJD1C, AUH, NCOR2, LYPLA2, TMPRSS13, COA1, LZTS3, NIBAN2, ATP8B1, AMER3, GNAS, CIART, FKTN, ZC3HAV1, TRPM5, EMB, SMCHD1, KLHL29, EPDR1, APOBEC1, LHPP, AGTPBP1, CD72, CTIF, QPCT, TSPAN9, CCL25, REPIN1, PLP2, ASH1L, ESR1, DUSP3, MADCAM1, TM7SF2, DNAH1, SLC38A9, RPS6KA2, CCN6, SLC44A2, TBC1D9, PRR16, MCTP2, KLHDC10, FGF14, FADD, VPS13D, CD96, ZNF48, ETV6, SMARCA5, BAX, ADNP2, MYO5C, CELF6, ESS2, FCGR2A, SEC63, PREX1, CDH12, BACH2, MAP3K8, ECSIT, HMGN3, NPHP1, PI16, IER5, CHST1, ADAMDEC1, PTPRO, TIMM17B, GARRE1, GPATCH11, CABP1, MBP, CD80, ARHGEF4, INPP5A, DST, SLC1A3, HNRNPLL, MAP6, PXMP2, VSIG10L, TTC39B, LTA4H, TCF7L2, TTLL8, CPNE1, GCM1, PECAM1, SFMBT1, RAD54B, LAMA5, CPLANE1, TRIM8, CIROZ, GALNT18, FAM50A, ZNF497, CD300LB, DNASE1L3, TNNC2, CYTH4, LAMP2, LITAF, BAD, SNX10, TFAP4, TNFSF4, VLDLR, NRXN2, LPP, RNF123, ABI1, ACAD10, NAMPT, EIF2B5, ADARB1, ALKBH8, OCIAD2, LIPE, GALNT8, CFAP92, GAREM1, TMEM131, FRMD4A, GGN, SNX9, ZSCAN26, METTL14, ANKRD13A, TNFRSF10B, SP100, LEP, ODC1, ARHGAP15, CACNA1D, MORN5, XRCC5, GRIN2D, MICAL3, DUXA, MRNIP, USP47, TPM4, LRRC23, ZNF681, PIGL, XRN1, ARID1A, TAF6L, OGDH, PAX2, FBXO32, DTNB, ZNF106, CCDC124, SLC5A10, CELF2, ZMAT3, RAD51B, CHRNB1, CCDC61, TRIM69, TCF4, DCDC2, HDAC9, PBK, DEDD2, PPEF1, RNF185, MAJIN, ZKSCAN3, PCBD2, WDR48, PTTG1IP, ZNF365, RASA3, AMBRA1, SETBP1, PRR7, AFF1, HPS5, ODF1, ACSBG1, HIVEP3, MRPL28, PPP3CC, ICE1, SIK3, SLC18A2, NFATC2, RAB26, ATOH8, SULF2, HOMER1, PKD1, CDON, NUP133, FOSB, DHDH, ZNF575, OR10P1, NQO2, TMEM63C, MED28, NIM1K, NR1H2, SLC29A4, GPT2, COL15A1, GRIK4, MEMO1, MTFR1L, UBE2G1, LDAH, PNRC2, DRAM1, FANCA, DHX33, PTCH1, KIF13B, ZNF622, RXRG, TSPAN15, SLC9A3, DNAJB12, UST, PLEKHG5, ODAD3, HMGN4, SAMD8, ACP3, TMEM131L, F13A1, CLN8, CEMIP2, SPATC1, TMEM130, ADAMTS10, TTC22, PDP2, CD22, FTH1, DENND3, GSN, DUSP16, SHANK2, THOC2, SIRPB1, PSTPIP1, HIPK3, CLASP1, PLPP3, RBL2, CD70, UROD, ATOSA, CSNK1G1, TMA16, RAB11FIP5, FLYWCH2, HNRNPA2B1, FOXP4, CHST8, CCDC57, RIN3, PACS1, STARD9, GXYLT1, SELENON, PTCH2, DENND1C, ADA2, FNBP1, EEF2, LSAMP, TRIO, SYNGR1, CREB3L3, LIMD1, AMPH, SDK1, RORA, ICAM1, ITGB4, ZHX2, MESP1, CORO1A, GTPBP2, SBK1, NUBPL, CNFN, ALOX5, UTP6, SACK1G, ZNF274, PPM1L, MAP2K4, ZNF630, SRSF8, OSBPL3, BCAR3, PLAUR, CATSPERB, TNR, CLNS1A, AKIRIN2, PTGDS, YIPF1, KMO, PRR5L, TMEM200B, ATG5, CYP11A1, N4BP2L1, ZNF438, IRF7, FAM110A, ANTXRL, JADE2, DBT, BCOR, TRIM46, MRPS6, SKAP1, STARD3NL, ISG20, PEMT, CXCL17, MPP7, ADGRL1, RAD9A, JCAD, MAPRE2, ICA1, ABCG1, SMAGP, ANXA6, PARVB, DNAAF9, CTSF, LMTK3, PLEKHA2, TWF1, PRKCH, TSC22D1, ID1, CCP110, ARHGAP27, CCSER1, TNFAIP8, ZBTB7B, CD44, NUGGC, RIPK1, MILR1, C6orf89, SLC2A9, MACROD1, HOMER3, TTC29, CEP68, MEF2A, ZNF581, NIPBL, GPRIN3, RAP2B, NT5DC3, KLHL35, TENM4, RAN, IL19, ECHS1, HDC, CDC40, H2BC13, IQSEC1, OBSCN, SEC23A, CMSS1, UBE3C, ST6GAL1, ZBTB45, AMN1, FCHO2, TCEAL4, CCDC6, ACVR1C, GMPR, MAD2L1BP, RFC3, PCDHGC3, GNG7, HSPA4, STAT5B, GJD3, COL11A2, CRNN, PACSIN2, DUS2, OSBPL11, SLC39A1, SPOCD1, SP110, ZNF185, CRYBG2, HYAL4, ZNF280D, FPR1, RRP12, MC1R, PLXNC1, EVA1A, TRMU, TTC9, STAC3, MCF2L2, ABL1, CHN2, CLIC3, ATXN1, DOP1B, IPCEF1, CEP43, TNFSF9, ZNF227, ZC3H7A, SSBP2, KYNU, DAP, POLR1A, TMEM143, MTA3, SLC24A4, PKHD1L1, KCTD16, DUSP19, CAMK2D, RFTN1, GRAMD1A, ANKRD33, APLN, PASK, SGK1, RPGRIP1, BSND, PDE4B, LRRIQ4, SLC27A3, NCAM2, ATP2A3, POU3F4, NDRG1, KCNMB3, EPHB4, CADM2, DUSP8, RHCG, BCR, CCDC200, ZC3H3, EPB41L2, SARDH, CCDC197, WEE1, RAB3IL1, DIPK1A, TNFRSF13C, GLIS2, SCAMP2, SMAD3, CRLF2, BTLA, ADHFE1, TAB1, RHBDD2, ANK2, IFNAR2, DLEU7, HMGCL, NAT1, NDUFB7, ADCY9, TTC13, ATG4C, DNAI3, TMEM8B, CDH20, SRRM3, SANBR, MIIP, ADGRB1, HSPBP1, DMKN, SKA2, SLC43A1, PKD1L3, ARHGAP24, DEGS1, PRKAG2, NKAIN3, SERPINH1, LMO4, ANGPT2, CD1D, TFAP2A, GPR148, ZNF165, METTL5, UBE2E1, MGAT5, MEF2C, ONECUT1, TMED3, RAMP1, ADGRG7, CD58, TACO1, SLC9A9, LHFPL2, AHR, GFOD1, RPS6KA5, SBF2, SLC6A16, MACROD2, SLC22A23, LDOC1, SMPD3, GPI, PUM3, RPL21, ZBTB1, NHSL1, PUS7, CEBPE, SAMTOR, GAB1, FLI1, FCHSD2, ARL5A, RASGRP3, ZMIZ1, POU6F2, ZNF682, GATM, TRIM11, TTF1, PRKN, APOBEC3D, COBLL1, SETD6, USP32, DPF1, CRB2, LIMK1, HSPA12A, ATP1A1, SDHAF1, COMP, PXDNL, DUSP14, SLC36A1, TBC1D31, THEM4, ECHDC2, ZNF696, NLRP1, UXS1, ADORA2A, ARHGEF18, CHPF, ITM2B, RFX8, ABCB9, ATP6V1E1, SH2D3C, FOXP1, SH3BP2, ARHGEF25, IL17D, RGS3, SMARCA4, NSMAF, LZTFL1, CENPM, PLLP, CCND3, CFAP58, SAE1, SDC3, TANC2, SGMS1, C8orf76, WDR20, MAP3K5, CLVS1, CUEDC1, KLK4, EMILIN1, SPTBN1, EEIG1, MRPL3, PDCD1LG2, SIL1, SLC5A5, CDR2L, ERAP2, CNTN2, RAB39A, KCMF1, DIDO1, TMEM102, DAZL, CAP1, TLCD1, NR1D2, NECTIN3, CFAP20, CLCA4, SPECC1, KSR1, CNKSR2, NUMA1, IGF2BP3, RETSAT, ZNF107, TNFRSF8, SLC2A6, ZDHHC11, ARG2, TTLL1, IGF2R, HADHB, ACBD6, F11R, NTF3, DDX10, AMPD3, SNED1, CCDC110, MTUS2, GOT2, LGALS8, BAG3, OTUD1, CDK5RAP1, EGR2, ZNF80, ZNF680, SLC9B2, FGR, FAM3C, KTN1, MCPH1, MAPK15, BICD1, SMARCD3, ADAP1, NT5C2, FOXK1, ELMOD3, SOBP, LYZL2, CDK20, KLHDC1, RASL11B, ZDHHC14, BANK1, RAB37, NSUN7, TRPS1, CLMB, APBB1, SPEF2, ZNF737, GAB2, FOXO1, PLCG1, ABCA3, STAG3, IL6, MRPL44, ULK2, SEMA4B, UBE2G2, MYO18A, NUDT10, NDRG3, TIMM17A, PDE5A, HIVEP1, SOCS3, PML, MAP4K4, FYCO1, PDZD7, SGSM1, SHOC2, GARIN4, PRKCA, MROH6, KCNIP1, PPEF2, CDK19, ATG2A, GRN, NCSTN, RARG, TOMM5, GALNT11, CNN1, H4C8, ORAI2, TCF7, CAPNS1, CACNA1I, PDZRN3, VGLL4, SLC6A6, ZNF300, TMPO, NIPSNAP3B, TMEM41A, CBFA2T3, TBC1D1, DLG5, RNF111, ATP13A1, AKAP9, KLHDC8A, COG5, NEO1, SNTA1, TTN, GATAD2A, LLGL2, TUBA1C, FTSJ3, LGMN, PTPN1, BEND4, LAMTOR2, SH3BP5L, SIPA1L3, ATP8A1, ADGRE3, STK17A, EHMT1, ETFBKMT, ARHGEF10L, ARID4A, EFCAB14, PLEKHA4, DNAJC12, NPC1, HHAT, HECW2, SLC22A31, POLD3, MARK4, ERP44, CLSTN1, RASSF1, PABIR1, ZNF771, PPP1R14C, TGS1, DERA, LRP6, ZNF629, LYRM2, MX2, RAB31, ALG10B, GGA3, DENND5B, HSD17B14, PTPN6, ACOT6, LRFN3, THEMIS2, SLC6A9, GPAT3, PIEZO1, BBX, ADD1, ZNF577, ZNF490, RBL1, RUFY4, GIPC2, MAF, PRAG1, ZNF649, ZNF318, SLC25A12, SMAP2, PPARGC1B, DPEP2, KLHL8, PHKB, SLC61A1, ACSF2, LRRC8C, RIOK1, PHF6, ZNF800, SPON2, SPATA13, JAZF1, HBS1L, BCL2L11, CTSZ, CUX1, AP3B2, PPP1R13B, TLN2, COMMD8, WWOX, SRSF6, TPPP, WHRN, VPS35, MOB3A, RPAP3, ATP6V1H, ZNF101, TMEM97, TNFRSF10A, AKAP7, AFDN, CEP192, MYO1D, ARHGAP25, NRSN2, CDHR3, NEMF, CSH2, SUN1, NR4A1, KRR1, ZBTB38, PPFIA4, CSGALNACT1, AMN, ARHGAP17, ARAF, FCMR, PMFBP1, VAV1, ZNF33A, NCOA1, ACADM, CYGB, TNPO3, ADPRHL1, AKAP13, PCDH8, OTOS, NLRP7, CREM, STIM2, FBXO46, ZNF486, TIGIT, HDX, HLA-DQB1, HECA, PRKCQ, RHEX, PEX14, ATR, PRB2, KANK3, BOK, ARHGAP6, STIM1, HBQ1, KMT5A, DCTN2, GSTM4, ZNF117, NCKAP5L, SLC7A11, TXN, TMEM255B, ITPRIP, AGFG2, PITX1, FBXW2, CHSY3, PARP1, PITPNM2, PTPRS, NLRP4, RAC2, ENTHD1, CNN2, MPND, LRRCC1, C19orf38, FYN, LCN6, IQCB1, RUNX3, CEP128, SNX1, AJAP1, EXPH5, MTAP, RBFOX2, RTBDN, SUPT16H, BACE2, ANKS1A, PITX3, KAT2B, TOLLIP, PRMT2IP, RBMS3, TNIP1, JAG1, LCN15, KCNG1, TMEM114, MGA, GDF10, NAA50, NPBWR2, BCL2, ZNF232, USP10, NDUFS3, MYLK3, NCOA3, TMEM273, TLR9, CFAP99, THADA, KCTD12, IL4R, CECR2, CCDC28B, P2RY10, ADO, CENPE, FUCA2, NR3C1, CASP4, ARHGAP45, SMIM20, AIM2, ZNF91, ZNF148

Column: 41467_2026_75364_MOESM11_ESM.xlsx-T2Mhi-RNA_assay_from_Multiome_dataset_for_all_B_cells
Genes (1283): NFKBID, DCTN4, USP7, STS, BRI3, ARHGDIB, ZNF254, SMAD2, ARAF, CXXC5, CTCF, PTBP2, MAP2K3, WASF2, ABLIM1, PPIA, METTL9, DICER1, GBE1, RNF145, TCF7L2, SNTB1, N4BP2, USP39, RPL10A, GUCD1, CALR, R3HDM4, MYLIP, ELF2, ZBTB18, MPEG1, COLGALT1, RAE1, NR2F6, FOXP1, GADD45B, NUDT3, CSE1L, ASMTL, TRABD, RBM38, ZNF592, GAK, LDLRAD4, ACSL3, PNN, TMEM135, NAA16, PAN3, AEBP1, TUBB6, HNRNPDL, MFF, ST3GAL2, HDAC2, DCUN1D1, FSTL4, BICD2, BNIP3L, UCHL3, BTG2, DTX4, ACAP2, ADIPOR1, DYM, KIF5B, FANCB, UBE2J1, LMBRD1, MBOAT2, GABBR1, CPNE8, TRRAP, PRKCE, SLC1A4, MIA2, WDR43, PHACTR4, CLIC4, ARHGAP12, EIF4G3, ANAPC7, RBBP8, GRAMD1B, CABLES1, RPL22L1, COPB1, LAMP2, ARHGAP17, CLASP1, CDK19, ZFP30, PSEN1, ARID1B, RAD21, KCNQ5, CRIM1, SIN3A, SNX30, SRPK2, MBP, GNG7, VPS13A, SUZ12, NIBAN3, ANKLE2, INTS7, EIF2AK3, MAP2K5, NAA35, ZNF609, GMPS, YPEL5, ATG10, TIAL1, NET1, GPR18, RUBCNL, TIGAR, TMUB1, SCFD1, ABCG1, RCOR1, STK3, SEL1L, PKD2, PITPNB, MED30, PTPRJ, CAPRIN1, SRP19, ZNF654, MYO5A, SLC10A7, RFC3, GOLM2, GTF2F2, ARID2, NUP107, TEX10, TBC1D32, VAMP7, ERVK3-1, TMSB10, SSBP2, RAB4A, DNAH2, AFF3, QTMAN, PLCL2, NCAM2, MED14, RNF2, RASAL1, STK32B, AP4B1, PIK3R1, CCDC191, ARB2A, STXBP5L, INPP5K, SYTL1, DUSP5, CCDC93, DPY19L2, CHP1, AGPAT4, HERC1, CTNNBL1, NSD2, ZNF3, KDM5B, TMPRSS15, UTRN, PGM2, GFOD1, SEC61A2, SLC38A9, CUBN, SLC12A2, ITPRID2, ABCB10, AMOTL1, LBR, SETD2, MACF1, UBASH3B, DPY19L3, HACD2, SYNE2, POLE, NR4A1, RELL1, CD72, TAPT1, SOX4, CDC37, TRIM58, SLC38A2, RBFA, RALGAPA2, GPATCH2L, EXT1, BCL7A, NIPA2, SYNE1, SRSF9, MAPKAP1, MROH9, IKZF2, ABCA1, CPM, IGF2R, AMFR, RBBP4, SGIP1, ANP32A, PITPNM2, APPL2, INTS1, FBXO7, SNRNP40, BLOC1S6, GOLIM4, ADORA2A, SEMA4B, TMEM243, EHD4, VPS36, TET3, NAA38, HNRNPL, DSTN, CD38, PDCD10, NDRG1, NCOA3, UBAC2, MAPK8, CEP83, NLK, NR4A3, SEH1L, YPEL1, TTL, ITPRIP, TSPAN13, PXDN, MLXIP, GUCY1A1, GNAI1, SUMO1, ALOX5, CEP43, NFATC3, BACH2, ADGRA3, CRCP, PFKL, PIM3, MAP4K3, NECTIN1, HNRNPR, STK39, H2AC19, NNT, R3HCC1L, BTBD3, MAP2K7, GNB4, LCORL, HDGF, CYSLTR1, ACTR1A, DPEP2, NAPB, EIF2S3, ZNF704, EIF5B, RNF43, NFATC4, BTF3L4, ADAM23, SMC4, TCF4, IFNAR1, BRF1, ITPK1, DOT1L, ADCK5, KDM4C, NR3C1, ACSM3, PXK, PTPRK, COMMD1, SLC38A12, ARL5A, ITM2C, UBALD2, SGCE, TRMT44, APEX1, RCC2, EIF4A3, NRROS, ARHGAP26, TMEM39B, SH3TC1, SGK3, MPPED2, TNFRSF21, FAM204A, ISCA1, TRABD2A, H2BC5, CARHSP1, MBNL2, PKN2, RSRC1, KHDRBS3, POLDIP3, GSAP, TMEM41B, AGO4, KDM6B, MBD5, MTOR, SCLT1, SNX5, NANS, FBXL20, KANSL2, CRTC3, TNFRSF18, GEN1, MLLT10, APCDD1, RNF169, NUMA1, MSI2, KNL1, PHKB, RBM22, BTG3, RECQL, SLMAP, MORC3, TNFSF8, PELI2, SH3PXD2A, FAM135A, IL10RB, SPRING1, NLRC3, SYAP1, WIPF2, ERO1B, AKAP12, LAPTM5, PEG10, ATG4A, PTMA, DIAPH2, KMT2E, GNA15, CCDC69, CLEC4C, HCFC2, OSBPL8, SH2B3, IFNGR2, OSBP, RCBTB1, TCF12, STK24, GRAMD4, ANKRD28, ATXN10, NOL10, STAM, RIMKLB, ACTG1, TMBIM4, PIP5K1B, USF3, BORCS5, CMTM8, CPD, HADHB, FCRL5, CEP192, RPAIN, SH3BP2, SCARB2, TLR7, RBBP6, MTSS1, TUBA4A, PI4K2B, DDX54, UNC119, JUNB, TPR, CEMIP, GCNT1, CWC27, TTC39C, PDE4A, METAP1, XYLT1, ZBP1, PDIA6, APLP2, HMGA1, ACSM1, E2F5, GPBP1L1, SAMD8, CEP44, ARL5B, CD2AP, MAML1, PTK2B, C5orf24, AFG2B, FCHO1, EMILIN2, DNAJC10, RAB30, UBE2G2, CRYM, DERL3, SIAH2, CHD9, DKC1, SOX5, NCOA2, STT3B, STIM2, ANAPC5, VPS39, RBM3, SUPT3H, SEC61A1, MFN1, CSNK2A1, DOP1A, TERF1, SFT2D2, GAS7, MAD1L1, ADAM9, TNS3, ATOSA, MANBA, USP28, IP6K2, ARRDC4, ZXDC, RNF13, ZMYM4, DOP1B, BOD1L1, QSOX2, ZNHIT6, KDM1B, JARID2, TMOD3, SMARCC1, TM9SF2, INVS, JAKMIP2, KAT6B, UFM1, EPC1, SNX9, AGPAT5, SASH3, TBC1D14, MPRIP, EP400, GABPA, COPG1, CTBP2, MAP4K2, SELENOO, DNAJC17, NUP85, NAA15, UBXN7, CNIH1, LTB, CMTM3, VPS41, ARMH1, KIAA0040, BRWD1, UBE2W, IBTK, CHCHD3, TASP1, TCL1A, FHIT, KPNB1, KANSL1L, GAB1, OAZ2, MICU2, JKAMP, ANKRD50, TLE5, LRIG1, SNX22, NUMB, PALS1, RASGRP2, KAT7, CPQ, CASP10, CRNKL1, PPP6R1, BBX, CAB39, TRAM1, WDR37, PLEKHG1, MAN1A2, SCML4, EPS15L1, MED27, ING3, LYN, TOP2A, PRMT9, SUSD6, AFF2, ATXN2L, RTF1, TSPAN14, UBAP2, HIP1, PFKFB2, PBRM1, TNRC6C, MARF1, NARF, SIL1, UXS1, SPIB, MAPKBP1, TMEM131L, AKAP17A, SPOCK2, BAHCC1, MED26, TMEM164, OGA, CCDC14, ARMH3, MAN1A1, ATP2A2, ATP6V1H, COPS8, MID1IP1, ACBD5, SCML2, HERC3, MTREX, GMCL1, ERGIC1, RNF144B, GTPBP1, LIMD2, DNMBP, CCDC28A, KIF2A, CAMK1D, PDIA3, ZNF318, PRKAR1A, CYFIP2, PPP2R5E, OGT, CASTOR2, RMND5A, MEX3C, CLPTM1, ANXA11, BRWD3, CERS6, SEC61B, CDR2, KCNH8, MYO1C, ZNF711, ZNF331, PTPN12, PIK3CG, NGRN, CUX1, ABLIM2, ZNF326, ADD3, RUBCN, NEIL1, RELT, ARID4A, LCP1, DACH1, RFTN1, EZH2, CEP152, RBM6, NEK7, MAPK14, RBMS3, CECR2, PMEPA1, RANBP9, DHX8, RNASEH2B, FOSL2, ZNF219, AMMECR1, SLC39A8, CHML, TSC22D1, TK2, ATF7IP2, SYT11, MPZL1, MEF2D, HBS1L, SEC24C, TTC7A, LPXN, ACBD3, SNX3, RBMS2, RPS4X, ARHGAP32, PIK3C3, KDM4A, DDHD1, CPSF6, NT5C2, ADAM19, ARHGEF1, WASHC4, RNF24, RPL23, KIDINS220, UBA6, MME, CD5, NGLY1, UBA2, ANKDD1A, BTRC, MINDY3, PIK3C2B, GRK3, HACD3, CD47, VPS51, GUK1, SLC43A1, ILF3, HMGXB3, PARP1, TCHP, EPHA4, DLD, ARGLU1, NUP93, ATP1B3, NAPG, GIT2, PDZD8, ZFX, NMT2, ADARB1, CTPS1, PDE3B, MXD1, TCERG1, RNF125, REPS2, SLC26A11, UIMC1, RTF2, VDAC2, P2RY8, HNRNPA0, MS4A1, ZDHHC23, MIS18BP1, ZNF714, IL21R, USP9X, ITCH, SLC2A3, NUP58, PUDP, DTNBP1, BIRC3, MAP1LC3B, OGFRL1, TTC13, NADK, CASD1, CDC14A, BAZ2B, NAV1, STIM1, PPM1A, GGNBP2, DISC1, MOB3A, PFKFB3, RASGRP1, SECISBP2L, MCUB, SERPINI2, MAP4K5, WDR45B, PIAS2, KLHL14, CCDC12, SCFD2, DMD, CYB5R4, GNA13, PLAC8, PGGT1B, FRYL, THUMPD2, NR6A1, LGALS8, STXBP3, EPN2, PCNT, NUAK2, TSC1, RHOBTB1, LHFPL6, PTPN4, MOB1B, WIPI2, PLEKHA2, FBXL4, CMIP, LRRFIP1, BAIAP2L1, SNRNP200, RPGR, CCDC82, DAPK1, ELOA, CHST12, PTEN, POU2AF1, PDXDC1, PPP2CA, PITPNA, NUB1, CD37, CMSS1, RRBP1, BLM, TMX3, WTAP, TOX4, PHF10, OTUD4, SELENOF, G2E3, SETX, RAPGEF5, CDCA7L, MTMR8, BARD1, EPG5, LCLAT1, SEC14L1, FAR1, ATP8B1, SLC16A7, FCRL1, CHKA, REPIN1, RPS24, SGMS1, DNM2, ACYP2, ABCF1, GNAQ, ACIN1, GLYR1, TSPAN33, ANKRD30B, IGF2BP2, CCDC141, SIMC1, ZNF618, HDGFL3, POLR3E, RAP1GDS1, TMEM123, ACER3, WASF1, LCN8, BCR, TSTD2, DTX1, BAZ2A, NUCLEOLIN, MAML3, DHX35, KLHL2, SLC43A2, EVI5, SLC25A36, TFDP2, YY1, RAD23B, CFAP20, NDUFA5, KANK2, FZR1, ZNF26, ZEB2, NR2C1, GALNT3, NPEPPS, ARRDC2, SMAP1, KDM3A, GNB5, CHLSN, CASZ1, SRBD1, POMP, FMO3, SYNE3, SMARCA4, MKNK2, TBC1D22B, TFAM, SPIN1, ROR1, RGCC, DYNC1H1, CLEC2B, CUL2, CFAP184, CBL, MCTP2, CREB1, USP49, PRKACB, PTPN2, CNOT2, UFD1, DDX39B, DIPK2A, USP4, H3-3A, VPS37B, FBXO30, DAP, FAM91A1, AGO2, PAX5, DIAPH1, CYTH3, PI4KA, MYADM, PPTC7, PCDH9, TAX1BP1, ELOC, FAM234A, UHRF2, LPCAT2, YAF2, TMEM245, GNB1, MTMR4, CDK14, GPR137B, IL3RA, BMP3, UBLCP1, FBXL5, FADS3, CROCC, NRBP1, MAX, BRD1, CARD11, VPS4B, BEND3, EHBP1L1, HIP1R, CD9, HCK, CENPP, SERINC5, AKIRIN2, PAM, ZNF608, B4GALT1, TAF13, CLCN5, ANXA4, ZMIZ1, TLE1, TTN, OLA1, FAM76A, PRDM15, PWWP2B, PROSER1, CDC40, APPL1, BCL10, GLUL, IMMT, SOCS6, DNAJC3, CHUK, AMBRA1, ADD1, POLB, SAP30BP, MYH9, UBR2, FER, APP, PUM1, SCD, TACC1, PAK1, FAM222B, SAP130, ZNF106, TIAM1, IL16, FOS, ERBIN, SENP7, TBC1D1, DPYD, THAP12, TOP6BL, FRY, YBX3, CYP2R1, ANP32B, PHACTR1, PSME4, PRRC1, EIF2B3, TSPAN32, STAT2, PSMD1, KIF20B, SMARCD2, BPTF, FNIP1, QKI, DGKD, SLC35D1, CDK6, KIAA1958, PLEKHA8, TOP2B, TPM4, ZBTB46, SMARCB1, EIF3B, LTN1, ATP6V1C2, VPS8, MYBL2, RAB3IP, ATP11B, LRRC32, RNF138, DBF4, SEC63, ZBED4, BCL6, MTMR12, CLPX, AP1S3, ATP6V0B, GAB2, ANKRD11, MED23, TAOK3, TUBB3, ATAD2B, CAMK2D, SYNCRIP, ZNF143, GORASP2, WDR49, P2RX1, FBXO33, HDAC4, HELZ, UBE2L3, HVCN1, ZNF71, DZIP3, RAB7A, SPAG9, NCOA6, CMTM7, NFKB1, SFSWAP, MAPK9, MAN2B1, SLC2A1, HES1, MED13L, SEC62, P2RX5, LMBR1L, ZNF438, SUCO, BCL2L11, BMP2K, CBLL1, CSTPP1, RAD18, STK26, ADAM10, SAFB, HOOK3, ANKRD10, PIM1, SPPL3, APOOL, TAF10, GALNT2, DCAF16, TUNAR, GFPT1, FYTTD1, FHL1, ZNF529, APBB2, PPIP5K2, CD79B, AGTPBP1, ARHGAP4, CBX4, GAPVD1, TMEM263, PTPRE, ATP8A1, NRDE2, CORO1C, SMURF1, FBXO25, MPP7, ATP2A3, CBLB, AHDC1, CDC73, SPCS3, ARHGEF7, FCRL2, ICOSLG, TECPR1, WDFY2, FADS2, FIP1L1, GSE1, NDC80, SKIC3, GLMN, SRP9, JUP, MS4A4E, INTS4, SNRNP70, CPEB4, PAG1, DNAJB11, RACK1, TRIM62, PHLPP1, WASL, R3HDM1, RAP2C, ZNF765, ARHGEF9, SH3BGRL, CENPU, IFNAR2, CCT2, RSF1, KATNAL1, PAXBP1, HRK, NSUN5, IQSEC1, SLC71A2, SFT2D1, TMED8, GRSF1, CDC27, BLNK, VEZT, NDUFV1, ATG7, PLEKHB2, MAP2K1, GTPBP4, RANBP10, MDM4, UBN1, ADARB2, STRN, NIN, EDEM1, CACUL1, AOPEP, USP46, SMG7, AAK1, HMCES, SYK, POLR1F, SLC8B1, EBF1, NCKAP1L, HERPUD1, ACTB, RBM17, TCP1, SBNO1, TRAPPC10, ZNF124, COL26A1, FCHSD2, GTF2I, ANAPC10, MAPKAPK2, HDAC9, SPTBN1, IQGAP2, GOLGA8B, BIRC2, SFMBT2, CDK5RAP2, SPATA13, URB2, CSGALNACT1, DAPP1, DMXL1, COMMD10, HEATR1, SEC23B, MREG, RBM15, SLC25A25, CDYL, SLC2A14, HGSNAT, CD79A, ST3GAL5, MACROH2A1, PSD4, USP33, CKAP5, LRRFIP2, AFF1, RPP38, PTAR1, TMCC1, CRAMP1, R3HDM2, LARP4B, WDPCP, RAB5C, FOSB, GALNT7, KPNA3, HSP90B1, SUSD1, ZEB1, CIRBP, CYBC1, ASXL1, CYBB, H2AC6, RASA2, PRELID1, GATAD2A, DNM1L, MCM9, TIMP2, TNPO3, TRPS1, CD164, LEF1, MYO7B, PTGER4, ANKRD33B, NOCT, SCMH1, ZNF713, TRIM28, POLR2B, PRPF40A, FAM120A, HK2, PIK3CA, AUTS2, TTC28, CREM, LMO7, MZB1, PICALM, RHEB, PLD4, SUGP2, PSMA1, ARHGEF6, RASSF2, TWF1, CISD2, KDM4B, INO80, HERC2, DAZL, USP3, HECTD4, TRAPPC6A, MYO3A, CLPTM1L, CLMB, USP36, ATG3, SEC31A, RIC1, SESTD1, UBE2E3, ANO6, MTMR1, ZFAND3, SLC20A2, CORO2B, HYCC2, ZNF875, QTRT2, KAT2B, PTDSS1, GALNT1, UNKL, KMT5B, TXNDC15, ABCA7, GRHPR, AMN1, FHIP2A, FOXJ3, KSR1, RBL2, LAMTOR5, RAB43, NDUFS4, NPTN, PARP15, PON2, SLC9A7

Column: 41467_2026_75364_MOESM11_ESM.xlsx-DN2-RNA_assay_from_Multiome_dataset_for_all_B_cells
Genes (998): SRGAP2C, PTPRS, BLNK, FAU, SH2D2A, UBE2S, LYPD6B, ZFAND5, PBK, NANS, CD47, SEC11C, N4BP2L1, GALNT3, INSIG1, DTX3, TLR7, ASAP1, SETBP1, MSMO1, LGALS8, ARHGAP18, PACSIN2, MT-ND5, ZDHHC14, ANK2, PPP1R15A, PPP1R2, TNFRSF1B, NLGN4X, RYR1, TMEM117, SERPINB1, MPRIP, RGS13, ROR1, SLC26A11, UPF2, CIITA, SMYD4, TNFSF12, SEL1L3, RAB29, RPL23, ABTB2, SMIM20, MS4A7, ZNF532, ALDH18A1, UBB, ZC2HC1A, RPL19, ZBTB43, PAG1, ASXL1, CLEC2D, NCF4, TMEM65, LDLR, ANKRD42, ARHGEF10, MRPS27, POU2F2, TUBB6, RPL24, CNKSR2, MRPL16, CCDC88A, ATF3, GLA, TMEM231, NAPA, DMD, ATP1A1, GLS, PI4K2A, PIP5K1C, SERTAD3, RPL36A, SPATA13, CCDC12, GLE1, TGM2, CD74, PPP1R17, WASF3, ENC1, GDA, PPP1R14A, MVD, TENT5A, G3BP2, PSPC1, PLAC8, CD274, NBDY, TBKBP1, HLA-DQA1, LSS, ANXA11, NCOA3, RGS2, RGCC, TXLNB, LRRC25, LPCAT1, PRKD1, GGA2, CAND2, DST, MYL12A, OAS1, AKAP13, IL12A, RPL22, TIAM2, GPR18, EIF4E, SERPINB8, ADAMTS19, EEF1G, CCSAP, ST6GAL1, HEATR1, HSP90AB1, FGF2, IQSEC1, RPS3, CFAP20DC, YWHAH, ERAP2, RPL37A, SERTAD1, AGAP3, ANK3, MCM5, WDR37, FOXP4, RPL27A, FGD4, AP2B1, RAB20, PXK, SYTL3, SOX4, NEU3, NAGLU, SEMA6A, OTULIN, LONP1, SLC7A7, RNF122, P2RX5, FARP2, BCL11B, RAPGEF1, RAB11FIP1, NUDT4, CRIP1, SUCLG2, DNAJC5B, CNIH1, RABGAP1L, BHLHE41, SLC8A1, CTSS, JAZF1, LRP1B, TUT7, MTCL2, PBX3, CBX4, EVI5, C1RL, CD200R1, WHRN, MAPK10, BORCS5, PBX4, TLN1, LCP1, CYFIP2, SGTB, TTC3, SIRAL2, PLPP3, RPL27, NEDD9, KLF2, SPON2, PWWP2B, CTSC, NUGGC, LRIG1, FGFR1, SLC20A1, MTSS1, MS4A1, ST7, IQGAP2, SKAP2, CLCN6, PAK6, TMA7, FARS2, ADGRE5, B9D1, TPM3, ARFGAP3, LY9, HES4, MORN3, DTD1, LONRF3, RBL1, THEMIS2, LGALS1, ACTG1, SPECC1L, PRDM16, PEAK1, ARID5B, MTMR12, RPS18, GLRX, FOXK2, BLOC1S6, LAMP1, PRKCH, RPS27, FRRS1, TIGD3, CEMIP2, TP53BP2, RAB31, C11orf24, ATG3, APBB1IP, CBFA2T3, SLC38A1, EHBP1L1, CAMK2D, CDKL4, STK24, MYOM2, DDX5, LRSAM1, EVI2B, SDC3, DOCK2, PSAP, NR4A3, PLXNC1, BHLHE40, RRAGD, CCNB1IP1, DBNL, EEA1, TSPAN17, RPS11, PSTPIP2, PER2, B2M, MAP2, ST8SIA4, CD81, DBF4, CDK2AP2, CDC73, TSPAN3, CD80, CD22, FCRL2, PLD1, RAB39A, IPMK, RPS12, TBC1D9B, CYBA, NOAZFP, KIF20B, LAMB4, CD164, STK17A, ZFHX3, SLAMF1, PTPRM, CIZ1, RPL34, IL21R, FAM43A, UFSP2, ACTB, MAPK8IP1, MYT1, SAT1, BANP, TOX, TRERF1, ARL4D, CCDC186, CREB5, ITGA4, ZBTB32, ZNF571, RPL35, SUMF1, SIGLEC6, RUNX1, ZHX3, LIMS1, VIM, XPO5, CD58, HLA-DPB1, RPS27A, ARHGEF12, ZCCHC2, ZMIZ1, SMARCA2, TERF2IP, HDAC9, RPS20, NLRC5, BAMBI, HYCC1, SAMSN1, MAP1LC3B, SEMA7A, MAPRE2, RPS28, ZFPM1, HCK, RNF19A, AFG2B, WDFY4, ERP29, SH3BP5L, NLK, WDFY1, CDC42BPB, ARHGAP5, POLH, PEBP4, WDFY2, RPL10, TTYH3, ADI1, GOLPH3, DUSP8, PTPRO, CASP9, INAFM1, USP48, LY6E, FCRL3, NETO1, RPLP2, KIF3B, FBXO10, FBXW7, KPNA1, RPS6, SPATA2L, CDADC1, TUBB2A, STAT3, PRLR, PKM, NEU1, PRR16, CORO1C, RBM38, TSEN54, STK17B, ATP1A3, MIDEAS, TRAM2, IVD, RPL41, SNTB1, ARPC5L, SIK2, PCDH9, ST6GALNAC4, PPCDC, MCTP1, PRKX, HSPE1, GABARAPL2, CDC27, GPR183, PCED1B, RNF11, LITAF, PUS10, SH3GL1, FLNA, ZNF483, SNN, ADAP2, ABCA6, NCOR2, DTX1, HSPB1, SMC6, SGK1, HTT, UBC, POLM, NSF, SYNJ2, MAPT, ARID5A, DGKG, RASGRP3, GALNTL6, MAF, ARHGDIB, PTP4A3, CLECL1, COMMD10, GPCPD1, PTK2, PLCL1, GAS7, GRAP2, AHCTF1, EPB41L2, MAPK7, TBC1D22A, ADAM17, NFATC3, DUSP16, UBALD2, WNK1, PHEX, GFOD1, TCIRG1, ARHGEF2, VPS11, GLUD1, PTPN1, RPL14, DIP2B, SYT11, PTPN22, GNAZ, NOTCH2, DUSP4, DNAJB14, FABP5, SUSD5, PDXP, ARHGAP12, CYRIA, SCIMP, NAMPT, ARHGAP25, ACOT9, RPL6, BACE2, AKT2, POLR1C, SHLD2, CEP104, TBL1XR1, CHD3, CA8, RPL28, PRMT9, ZNF608, KLF6, EEF1A1, GCNT2, SHCBP1L, SPTAN1, ZC3H12D, KIF5C, PCM1, TTC38, HERPUD2, SAMD4B, TGFB2, ARHGAP42, WEE1, HLA-DRA, ITGB2, RPL13A, PARVB, CCDC141, DOCK11, TMEM178B, SLCO4A1, SLAMF7, TPI1, DYNC1H1, PPP1CC, DAPP1, CPED1, SLC37A2, LRRK2, KMO, PDHA1, JMJD1C, GTF2E2, IL10RA, HLA-DPA1, SLC3A2, PLIN2, OTUD1, PIKFYVE, MACROD2, CCDC146, SLC25A4, ST8SIA6, BCAR3, MFSD2A, PPP2R2A, FCRLA, HLA-E, VRK2, HLA-DRB1, EHD1, LNPEP, RPS23, ASPH, LGMN, NDUFB9, FGR, IL10RB, GEN1, MT-CO3, MTHFR, TET2, CTR9, NOP58, MANBA, RPS10, NOVA2, TPP1, RPS17, MYO9B, MALT1, ITGAL, ERP44, DGKD, TOX2, MCL1, CDYL2, C4orf33, TOMM7, SPTBN1, RHOBTB3, BLVRB, FBXO31, MYLIP, NRP2, PLAG1, NAXD, GOT2, EIF1, RPL37, RNF139, CHLSN, UBA52, CNTNAP3, NEB, FCRL5, CCDC50, RNF144A, TSPOAP1, PKIG, ENOSF1, RBM15, RPL18, RAB2A, ARHGAP24, ABI1, DNTTIP2, ETS1, GPD2, TNFRSF19, RPL11, KLHL20, CEBPZOS, CRY2, ITGAX, RPL36AL, ASAH1, INTS6L, ADCY3, CLN8, ATP5F1E, CLEC16A, RHOB, FAM168A, MAP3K8, IFI27L2, PTPN12, SMIM29, HEXB, MT2A, TFEC, MEIKIN, B4GALT1, SPTBN4, SEPTIN11, GPR65, CERS6, LY96, SH3KBP1, AKT3, GPR137B, FOXN2, CARD11, ERCC6, FGD3, TAOK3, RPS4Y1, MTPN, KRAS, KIF1B, LILRB2, RPL35A, LRRK1, EPB41L4A, PRMT2IP, AMFR, RHOBTB2, CCDC138, NLRP4, RHOQ, SYT1, GATAD1, PIK3AP1, CD79A, RPS7, TCF7L2, TRAK1, ADAP1, MAN1A1, ATXN1, GAPDH, LMNA, DNAAF2, SH3RF1, PHF2, CDV3, ZEB2, SRGAP2B, ARSI, IDS, SEPTIN7, ANKMY2, COL4A2, HSPA5, PRPSAP2, PABPC4, FOXN3, VOPP1, PGS1, CAB39L, FBXO42, KLF4, TICAM2, HS3ST3A1, RGS1, RPL38, PLEKHM2, IER3, SMOC2, EXOC6B, HSPA6, ALKBH8, IDI1, CCDC144A, TTC28, ARHGEF3, NEDD4L, PPFIBP2, SLAMF6, ATP8A1, RPL23A, TP53I11, MAST3, SERPINB9, BMPR2, PDE10A, ANKH, SSR4, PTGS1, CBLB, LSM14A, PNMA5, CLIP1, ZBTB1, STIMATE, RPA1, MT-ATP6, TLR1, PIP5K1B, SLC25A25, FBLN2, SGTA, DENND1B, SLC14A2, FMNL2, OGDH, HES1, PEA15, TMSB4X, PER3, CD72, KYNU, SOX5, MT-CO1, FSCN1, NIN, MICAL1, FRMPD3, GALNT10, FZD3, BICRAL, SLC25A29, ABHD6, BCL2A1, DNAJC14, TTN, KPNA2, AGTPBP1, USP32, RPS29, TBC1D12, CDC42EP3, SCRN1, LILRB1, DEPDC5, ATP6V1F, ATP6V1A, DOK3, UGGT2, SUN1, STX11, NUP133, RFC1, PLEKHF2, LAPTM4B, AHI1, RFTN1, COXFA4, NPTN, PPP3CC, IRF2BP2, PHLDA1, CD19, MBD5, DMXL1, KBTBD8, TBC1D9, S100A6, MAGT1, RPS15, BARD1, RPL36, QTMAN, CAMKK1, MGAT4C, ODC1, GRIK4, MEF2C, CREM, MACF1, ABCC4, UCKL1, SDCBP, NOC3L, UST, PAXIP1, METRNL, ITGAV, RPLP1, SHISA8, SCD5, CALM1, MNDA, ZFP36, ESR1, CFAP20, FCGR2A, C21orf91, PPP2R5B, PCNX4, SERBP1, UGCG, IFI30, EMP3, NRCAM, NETO2, ADGRG5, GATM, PCBP3, ZNF331, RRP12, RPS14, MX2, NEXMIF, SLC2A13, SERF2, KNL1, JADE3, ADAMTS17, TTC19, TRMT10A, ANKRD12, KLHDC4, SLC9A9, JAM3, WNT16, BCAS2, PDCD1LG2, SACS, RASGEF1B, UBASH3B, FCGR2B, HDAC4, RIN2, RPS16, GRK3, CD63, CYB561A3, JOSD1, THUMPD2, MX1, TES, TBX21, GZF1, RPL39, WSB1, CHRNE, NGLY1, HMGCR, CDC40, PLEKHO2, TERF1, SRGN, JUN, IFNAR2, RPL12, MOXD1, TBK1, ADAMTS6, RNF121, WASHC5, CYTH4, MAP4K3, FAM3C, GPHN, CLIP4, PARP15, ARL5A, IFT57, CLTC, TLR10, SGPP1, CDK14, PTPN2, RPS6KL1, MYO7B, SIPA1L1, CELF2, ENO1, CCR6, MYO5A, INPP5F, TIMM10B, ROR2, SETX, CCNG2, CD52, POLB, RANBP2, RASGRP1, HOMER1, MREG, PTP4A2, IER2, RPL10A, GSS, ST3GAL1, FYN, RCBTB2, PHF6, RPS25, SYK, SNX8, RPS19, CD48, TMEM140, RPS15A, DYNLT1, RBKS, RAC2, RPS2, NRROS, SEC61B, MAP3K14, CYP51A1, SLC25A13, RAB4A, PLEKHO1, CD86, HEXA, RFX2, SPCS2, STAMBPL1, ABHD17B, HSP90AA1, KLHL29, TMEM70, ZFYVE28, CMIP, NOS1AP, CEP170, IFNLR1, TRIM32, GRB2, NIBAN1, PCSK7, SPCS3, CD84, ZDHHC21, EPHB6, HLA-C, PYHIN1, RPS6KA5, ISG15, ITGB1, OXNAD1, CELF6, RPS26, REX1BD, PKIA, ERRFI1, LYRM4, SREBF2, BMP8A, ETV5, VAMP1, DUSP5, TBX15, DUSP28, TGOLN2, SRGAP2, IL7, NAA50, NDRG4, RIN3, ST3GAL5, DNMT3A, SLC15A3, COTL1, IRAG2, H2AZ1, WIPF1, ISCA1, ACSL4, CIB1, ADCY9, POLR1A, ACVR1C, MOB1B, SLC11A1, MTMR9, ITGB7, KIF21B, ARID3B, MEF2A, DOCK10, ARRDC3, FBXO32, CNTNAP3C, PHACTR2, EBF1, CPM, VGLL4, ZNF704, PRAG1, PIP4K2A, MAP4K1, MDFIC, NFATC2, PLCE1, ARPC2, DPF3, IL12RB2, PCSK6, GRAP
